Paper: PMC5287412
Source: Rummagene, which extracts columns of genes from supplementary tables. Genes are given as human symbols even where the study used another organism, and not in the table's order.

Column: v1.xml-Table_1-Gene_affected
Genes (45): AGA ARSA ARSB ASAH1 CLN3 CLN5 CLN6 CLN8 CTNS CTSA CTSK FUCA1 GAA GALC GALNS GBA1 GLA GLB1 GM2A GNPTAB GNPTG GNS GUSB HEXA HEXB HGSNAT HYAL1 IDS IDUA LAMP2 MAN2B1 MANBA MCOLN1 NAGA NAGLU NEU1 NPC1 NPC2 PPT1 PSAP SGSH SLC17A5 SMPD1 SUMF1 TPP1
